Source: Rummagene, which extracts columns of genes from supplementary tables. Genes are given as human symbols even where the study used another organism, and not in the table's order.

Genes (456): ABI1, ABL2, ADAM23, ADAMTS16, ADAMTS20, ADCY2, ADCY5, ADGRL2, ADRA1A, AFG2A, AGTPBP1, AJAP1, AKAP7, ALCAM, ALPK2, AMBRA1, ANK3, ANKFN1, ANKH, APBA2, ARB2A, ARFIP1, ARHGAP10, ARHGAP20, ARHGAP22, ARHGAP31, ARHGEF26, ARHGEF35, ARHGEF4, ARID2, ARMH3, ARSG, ASAP1, ASXL3, ATE1, ATP9A, ATXN10, ATXN7, BBX, BCAT1, BCL11B, BMPER, BRINP1, BRINP2, C12orf56, CACNA1D, CACNA1E, CADM1, CADPS2, CCSER2, CD247, CDC42SE2, CDH11, CDH2, CDH6, CDH9, CDK17, CELF4, CEMIP, CEP85L, CFTR, CGNL1, CHD6, CHD7, CHRM2, CHRM3, CHST8, CLMP, CLNK, CLYBL, CNGB3, CNNM2, CNTNAP3B, COBLL1, COL14A1, COL21A1, COL8A1, COP1, CPEB3, CPNE8, CRACD, CRACDL, CRIM1, CRYL1, CTDSPL, CTNNBL1, CTTNBP2, CYP2C19, CYP7B1, CYSTM1, CYTH3, CYYR1, DAAM1, DAPK2, DCDC1, DENND2B, DEPTOR, DERA, DIAPH3, DKK2, DNAJC6, DNM3, DOK5, DPH6, DPY30, DPYD, DSCAML1, DTD1, DTNBP1, DYNC1I1, E2F3, EBF1, EBF2, EEFSEC, EEPD1, EGFLAM, EHBP1, ELAVL2, ELF2, ENPP6, ENTHD1, ENTPD1, EPB41L4A, EPB41L5, EPC2, EPHA5, EPHA7, EPHB2, EPM2A, ERP44, EXT2, FAM110B, FAM117B, FAM168A, FAM184A, FAM53B, FAM78B, FANCC, FANK1, FAR2, FARP1, FAT4, FBXO42, FBXW11, FBXW7, FCHSD2, FER1L6, FIGN, FLI1, FLRT2, FLT1, FNDC3A, FNDC3B, FNIP1, FOXO3, FOXP1, FOXP2, FRK, FRMD6, FSIP1, FTO, GAB2, GABRA2, GABRB1, GABRB2, GALNT2, GAP43, GBF1, GFOD1, GFRA2, GNAO1, GNG12, GPR176, GRB10, GRB14, GRIN2A, GRK3, GRM1, GRM3, HCAR1, HCRTR2, HIVEP1, HOMER1, HTR1E, HTR4, HYDIN, IGF1R, IGSF21, IKZF2, IKZF3, IL34, INPP4A, INSC, IQCK, ITPKB, ITPR2, JAKMIP2, JPH1, KALRN, KCNC2, KCND3, KCNH1, KCNH5, KCNH7, KCNK13, KCNN2, KCNN3, KCNQ3, KCNU1, KIAA1549, KIF21A, KIRREL3, KSR1, KSR2, LAMC1, LARP1B, LCORL, LDB2, LDLRAD4, LEF1, LIN28B, LIN52, LIN7A, LIPC, LMX1B, LNX1, LPAR1, LRCH1, LRP12, LRP6, LRRC49, LRRC8D, LRRIQ1, LRRIQ3, LYPD6, MAN2A1, MAP2, MAP2K6, MAP3K20, MAPK1, MAPK4, MAPK8, MAPKAP1, MARK1, MATN2, MBOAT2, MCF2L2, MCTP1, MCU, MDFIC, MEGF11, MEIS1, MEIS2, MEMO1, MICU1, MIPOL1, MLLT10, MME, MNAT1, MRPS28, MRTFB, MSRB3, MTSS1, MYLK, MYO18B, MYO1E, MYO5A, NARS2, NAV3, NCOA1, NCOA3, NECAB1, NEK11, NEK7, NFASC, NFAT5, NFATC3, NFIA, NIPBL, NMNAT3, NPSR1, NRG1, NSF, NTRK3, NXPH2, OCA2, OPRM1, OSBPL3, OTUD7A, PACRG, PARM1, PARP8, PAX3, PAX5, PAX7, PCDH17, PCDHA5, PCDHA6, PCDHA7, PCDHA8, PCDHA9, PCED1B, PCNX2, PDE10A, PDE1C, PDE3A, PDZRN3, PEBP4, PELI2, PGM5, PHF14, PHLDB2, PHTF2, PIBF1, PKP4, PLA2G4A, PLAGL1, PLCXD2, PLPP1, PLXDC2, PLXNA2, POFUT3, POU2F1, PPP1R12B, PRDM6, PRICKLE2, PRKCQ, PRR5L, PRTG, PTPN14, PTPN4, RAI14, RALGPS1, RALGPS2, RANBP17, RARB, RASGRF2, RBMS1, REEP1, REEP3, RERG, RGS20, RHOBTB1, RIT2, RNF144A, RNF180, RORA, RREB1, RSU1, RUNX2, RYBP, RYR2, SAMD4A, SCAI, SCN2A, SCN8A, SEL1L2, SERGEF, SESN1, SGPP2, SH3PXD2A, SH3RF2, SH3RF3, SHB, SHC3, SHROOM3, SIL1, SIPA1L1, SIPA1L2, SLC16A10, SLC16A12, SLC1A2, SLC24A3, SLC35D4, SLC41A2, SLC6A11, SLX4IP, SMAP1, SMARCC1, SNCAIP, SND1, SNRK, SOBP, SORCS1, SORCS3, SPATA16, SPATS2L, SPECC1, SPHKAP, SPMIP2, SPOCK1, ST18, ST8SIA1, STAG1, STK3, STON2, STX18, STXBP4, SUSD4, SUSD6, SV2C, SYN3, SYNPO2, SYNPR, SYT16, TACR1, TAFA1, TAOK3, TASP1, TBC1D4, TBC1D8, TCF7L2, TDRD3, TEC, TGFA, TGFB2, TOM1L2, TOX, TOX3, TPD52, TPST1, TRAF3, TRIQK, TSHZ2, TSPAN18, TSPAN5, UBL3, USP12, USP49, UVRAG, VEPH1, VIPR2, VKORC1L1, VPS41, VSNL1, VWC2, WARS2, WASF3, WDFY2, WDR49, WDR7, WWC1, XXYLT1, ZBTB16, ZBTB44, ZCCHC7, ZEB1, ZFHX4, ZHX2, ZMYND11, ZNF608, ZNF618, ZNF644, ZNF704, ZSWIM6, ZZZ3
Column: pgen.1007902.s016.xlsx-top_genes_with_less_deletions-ENSG00000134986
Caption: **S3 Table**  Top genes with more or less deletions than expected.(XLSX)  Click here for additional data file

Genes (474): A2ML1, ABCB5, ACAA1, ACAP1, ACER1, ACKR4, ACOT11, ACOT12, ACOT6, ACSF3, ACVR1B, ACYP1, ADA, ADAMTS10, ADIPOR2, AK1, AKNAD1, AKR1C4, ALKBH3, ALLC, ALPK1, AMN1, ANKS3, ANLN, ANO1, APPBP2, AQP8, ARHGAP19, ARHGAP8, ARHGEF10, ARMC7, ASCC2, ASRGL1, ATOX1, ATP2A3, ATP5F1A, ATP5PD, ATP6V0E1, AVPI1, AZU1, B3GALT4, BACE1, BAHD1, BAX, BCL2L11, BCL2L13, BDKRB2, BOK, C1QBP, C4BPA, CAB39L, CACNG7, CASS4, CASTOR1, CBX1, CCDC169, CCDC50, CCDC66, CCDC77, CCNB2, CCND2, CCR6, CD2, CDA, CDC40, CDCA2, CDCP2, CEACAM4, CENPC, CEP120, CERS5, CFAP251, CFAP57, CFAP92, CHADL, CHMP1A, CHPT1, CHRNB3, CIMAP2, CIMIP6, CLCC1, CLEC17A, CLHC1, CLIC6, CLPTM1, CLUL1, CNN2, CNOT1, COL10A1, COL18A1, COLEC10, COMMD7, COX20, CRABP2, CSF1R, CSNK1G2, CSNK2A2, CWF19L2, CXCL16, CYP4F11, DACT2, DAD1, DAP3, DAPL1, DBF4B, DCAKD, DCPS, DCTN5, DDB2, DEAF1, DEFB107B, DEPDC1B, DHCR24, DIABLO, DMPK, DNAJC8, DOCK5, DOK7, DRAM1, DUSP3, DVL3, DYNC2I2, DYRK3, EBNA1BP2, ECPAS, EDEM2, EIF2B5, EIF3E, EIF4ENIF1, ELP6, EMID1, EWSR1, EXD3, EXO5, F7, FADS6, FAHD1, FAM117A, FAM153A, FAM167A, FAM220A, FAM234B, FBXL12, FBXO28, FGL1, FKBP3, FLYWCH2, FRZB, FSTL1, FUT5, GABRR1, GALNT15, GALNTL5, GAS6, GCFC2, GET3, GFRA3, GIPC1, GJA3, GLOD4, GMEB2, GMPR, GOLGA8A, GOLGA8B, GPR157, GPR161, GRK4, GRTP1, GSTA2, GTF2F1, GTF3C5, GUCY1A1, GVQW3, HAT1, HEATR4, HGF, HIF3A, HOPX, HS3ST3B1, HSD17B11, HSF1, IARS2, IDI1, IFT52, IFTAP, IL17REL, IL1A, IL27RA, IL2RA, IL32, IL33R, IRAK2, JMJD7, KANK2, KBTBD11, KCNE2, KCNJ15, KIAA1586, KIF19, KLB, KMO, LAIR2, LATS1, LGI1, LHX4, LHX9, LINGO1, LITAF, LMF1, LMNB2, LOXL4, LRRN4, MAPK9, MAPKAPK5, MARCO, MAVS, MAX, MCFD2, MCM3AP, MCRIP1, MIDEAS, MINPP1, MITF, MMD2, MOV10, MRPL19, MRPS35, MS4A6A, MSTO1, MTERF4, MTRES1, MXD1, MYADML2, MYCT1, MZT1, NAA20, NAT1, NCBP3, NCMAP, NFE2L3, NINJ1, NIPSNAP1, NKD2, NLN, NLRP5, NOC4L, NOD1, NOTCH1, NOTCH4, NPAS1, NT5M, NTSR1, NUDT4, NUP205, NUP43, NXN, NXPE1, OBI1, ODAD1, ODF1, ODF4, OIP5, OR2W3, OTULINL, PADI4, PAIP2, PANK2, PANX1, PARD6B, PBLD, PCCB, PCGF3, PCLAF, PCYOX1, PDE6B, PDLIM3, PDSS1, PERM1, PFKP, PGAP3, PHAX, PHYHD1, PLA2G2C, PLA2G5, PLBD1, POGZ, POLR3K, POMT1, POPDC3, POU1F1, PPP1R13L, PPP1R37, PPP2R5A, PPP6C, PPT1, PRKAA1, PRPSAP1, PRPSAP2, PRR11, PRR5-ARHGAP8, PRRG4, PSMA8, PSMD9, PTGR1, PWWP2A, PWWP2B, PYGL, QPRT, QRFPR, QRICH2, RAB4A, RAD52, RAP1B, RAP2A, RASA3, RASSF4, RBM25, RD3, REEP5, REV1, RGS13, RHOF, RNF11, RNF139, RNF168, RNF212, RNF38, RPGRIP1, RPH3AL, RPL27, RSPH6A, SAFB, SAMHD1, SAXO2, SBK2, SBNO1, SCAP, SCN3A, SELPLG, SERPINF2, SESN3, SETD1A, SGSM3, SH3GLB2, SH3TC1, SH3TC2, SHC2, SIRT4, SLC15A5, SLC16A13, SLC17A5, SLC18A1, SLC1A7, SLC22A2, SLC25A18, SLC25A37, SLC27A5, SLC3A2, SLC6A20, SMAD1, SNRNP27, SNRPN, SP3, SPIRE2, SSC5D, STK17A, STMN3, STYXL1, SULT2B1, SUN1, SVOPL, SYNM, SYPL1, TAS1R1, TBC1D2, TCEA3, TCN1, TCTN3, TECR, TEKT5, TERT, TES, TFIP11, TIMMDC1, TIMP4, TJP3, TM4SF19, TMCO1, TMEM11, TMEM121, TMEM165, TMEM192, TMEM39B, TMEM41B, TMEM68, TMEM72, TMIGD2, TNFSF13B, TNN, TOGARAM2, TOPBP1, TOX4, TPH1, TRAPPC6A, TRAPPC6B, TRIM13, TRIM29, TRIM67, TRMT61B, TSBP1, TSPAN13, TSPAN16, TUBGCP6, TXLNB, UGT1A4, UNC119B, USP14, USP8, UTP20, UTS2, VANGL1, VCF1, VPS33A, VSTM5, WDR46, WDR47, WDR76, WDSUB1, WFDC8, XCL1, XCR1, XRN2, YIF1B, ZBTB5, ZC3H12D, ZC3H18, ZC3H7A, ZCCHC24, ZDHHC13, ZDHHC19, ZDHHC7, ZER1, ZFAND2A, ZFP14, ZFP2, ZFR2, ZNF106, ZNF14, ZNF143, ZNF207, ZNF254, ZNF264, ZNF268, ZNF429, ZNF43, ZNF454, ZNF483, ZNF487, ZNF490, ZNF492, ZNF554, ZNF566, ZNF57, ZNF570, ZNF665, ZNF675, ZNF700, ZNF701, ZNF730, ZNF763, ZNF814, ZNG1A, ZSCAN5A, ZYG11A
Column: pgen.1007902.s016.xlsx-top_genes_with_more_deletions-ENSG00000116663
Caption: **S3 Table**  Top genes with more or less deletions than expected.(XLSX)  Click here for additional data file

Genes (45): ADCY2, ARHGAP10, BBX, BMPER, CACNA1D, CADM1, COP1, CPEB3, CYP7B1, DIAPH3, DSCAML1, DYNC1I1, EEFSEC, EHBP1, EPB41L4A, FARP1, FCHSD2, FOXP2, GRIN2A, GRM3, IGF1R, IGSF21, KCND3, KCNH5, MAPKAP1, MIPOL1, MYO18B, NCOA1, NEK11, NFIA, NREP, PCNX2, PDZRN3, PEBP4, RALGPS1, RANBP17, RASGRF2, SHROOM3, SPECC1, ST18, STAG1, TASP1, TOX, ZCCHC7, ZNF704
Column: pgen.1007902.s016.xlsx-genes_with_no_intronic_deletion-ENSG00000020426
Caption: **S3 Table**  Top genes with more or less deletions than expected.(XLSX)  Click here for additional data file

Genes (112): ABHD6, ACADS, ADGRA2, ANGPTL6, APOBEC3A, APOBEC3B, ARMH4, ATP2C2, BCAS3, BORCS5, CCND2, CDK11A, CDO1, CEACAM21, CLN3, CMPK2, CNOT1, COL6A3, CRYZ, CSF1R, CTCFL, CYP2D6, DAB2IP, DAP, DBN1, DHRS4, DHRS4L2, EDIL3, EID2B, EXOC2, FAM117A, FAM153A, FBRSL1, FGFR4, FRAS1, FREM1, GARNL3, GBP3, GOLGA8A, GOLGA8B, GPCPD1, GSTM1, GSTM2, GYG1, HLA-DPA1, HLA-DQA1, HSF2BP, JPH2, KANK2, KIAA1328, KIF13B, LIAS, LONRF1, LPGAT1, LRRC4C, MAGI2, MAP3K1, MX2, MYO9A, MZT2A, NBPF3, NIPA2, NLN, NME7, NR6A1, NUTM2A, NUTM2D, OR2T10, PAFAH1B2, PARVB, PCSK7, PERP, PHACTR1, PHYHD1, PKM, PPP1R9A, PRSS36, PTGR1, RASA2, RHD, RPL27, SARNP, SCLT1, SEC24A, SKAP2, SLC2A9, SLC35F4, SMCO2, SNAP47, SPAG16, SPTY2D1, SRPK2, STK17A, STRN3, STYXL1, SUCO, TAP2, TMEM145, TRA2B, TRIM49C, TRIM65, TSFM, TTC28, TTC9, UBE4B, UGT2B15, UGT2B17, WNT16, ZFP14, ZNF429, ZNF770, ZNF880
Column: pgen.1007902.s017.tsv--Gene_ENSEMBL
Caption: **S4 Table**  List of differentially expressed genes (eGenes).(TSV)  Click here for additional data file

Genes (111): ABHD6, ACADS, ADGRA2, ANGPTL6, APOBEC3A, APOBEC3B, ARMH4, ATP2C2, BCAS3, BORCS5, CCND2, CDO1, CEACAM21, CLN3, CMPK2, CNOT1, COL6A3, CRYZ, CSF1R, CTCFL, CYP2D6, DAB2IP, DAP, DBN1, DHRS4, DHRS4L2, EDIL3, EID2B, EXOC2, FAM117A, FAM153A, FBRSL1, FGFR4, FRAS1, FREM1, GARNL3, GBP3, GOLGA8A, GOLGA8B, GPCPD1, GSTM1, GYG1, HLA-DPA1, HLA-DQA1, HSF2BP, JPH2, KANK2, KIAA1328, KIF13B, LIAS, LONRF1, LPGAT1, LRRC4C, MAGI2, MAP1LC3B2, MAP3K1, MX2, MYO9A, MZT2A, NBPF3, NIPA2, NLN, NME7, NR6A1, NUTM2A, NUTM2D, PAFAH1B2, PARVB, PCSK7, PERP, PHACTR1, PHYHD1, PKM, PPP1R9A, PRSS36, PTGR1, RASA2, RHD, RPL27, SARNP, SCLT1, SEC24A, SIGLEC5, SKAP2, SLC2A9, SLC35F4, SMCO2, SNAP47, SPAG16, SPTY2D1, SRPK2, STK17A, STRN3, STYXL1, SUCO, TAP2, TMEM145, TRA2B, TRIM49C, TRIM65, TSFM, TTC28, TTC9, UBE4B, UGT2B15, UGT2B17, WNT16, ZFP14, ZNF429, ZNF770, ZNF880
Column: pgen.1007902.s017.tsv--Gene_HUGO
Caption: **S4 Table**  List of differentially expressed genes (eGenes).(TSV)  Click here for additional data file

Paper: PMC6345438
